Paper: PMC3285757 (part 2 of 3)
Gene lists read by software from the paper's tables and supplementary files (Rummagene). Names were converted to human gene symbols, whatever the organism studied; row order is not kept.

Column: 12015_2011_9301_MOESM4_ESM.xls-TE-specific_genes-Gene_Symbol
Caption: delineated a ≪TE signature≫ of 975 PS that are over-expressed in TE (Supplementary Table S**4**)  : Gene list 2: signatures. (XLS 2609 kb)
Genes (16): ADPRS, ALPG, CCKBR, DCAF4, DNMT3L, FZD5, HPDL, KHDC1L, LAMA1, NSDHL, PITPNC1, PRELID1, PRR5, RAB11FIP4, RPS21, TMEM80

Column: 12015_2011_9301_MOESM4_ESM.xls-TE-specific_genes-Ensembl
Caption: delineated a ≪TE signature≫ of 975 PS that are over-expressed in TE (Supplementary Table S**4**)  : Gene list 2: signatures. (XLS 2609 kb)
Genes (16): ADPRS, ALPG, CCKBR, DCAF4, DNMT3L, FZD5, HPDL, KAT14, KHDC1, LAMA1, NSDHL, PITPNC1, PRELID1, PRR5, RAB11FIP4, RPS21

Column: 12015_2011_9301_MOESM4_ESM.xls-TF_-_TE_vs_hESC-Gene_Symbol
Caption: delineated a ≪TE signature≫ of 975 PS that are over-expressed in TE (Supplementary Table S**4**)  : Gene list 2: signatures. (XLS 2609 kb)
Genes (49): AFF4, ARID3A, ATF5, BATF3, CBL, CEBPA, CEBPG, CERS5, DIP2A, DLX4, ELF3, ELF4, FOXO6, GAS7, GATA2, GATA3, GCM1, HOXC13, IRX4, KLF5, LMO4, MAFK, MITF, MSX2, MXD1, MYRF, MZF1, NFX1, NR2F6, NR6A1, PPARD, PPARG, PPP1R13L, RUNX1, SLC9A1, SNAPC4, SOX15, SOX4, TEAD1, TFAP2C, TFCP2L1, TFDP1, TFEB, TP63, TRERF1, ZFHX3, ZNF277, ZNF37A, ZNF444

Column: 12015_2011_9301_MOESM4_ESM.xls-TF_-_TE_vs_hESC-Ensembl
Caption: delineated a ≪TE signature≫ of 975 PS that are over-expressed in TE (Supplementary Table S**4**)  : Gene list 2: signatures. (XLS 2609 kb)
Genes (44): AFF4, ARID3A, ATF5, BATF3, CBL, CEBPG, CERS5, DDIT3, DLX4, ELF3, ELF4, FOXO6, GAS7, GATA2, GATA3, GCM1, HOXC13, IRX4, KLF5, LMO4, MITF, MSX2, MXD1, MYRF, MZF1, NFX1, NR2F6, NR6A1, POU4F1, PPARD, PPARG, PPP1R13L, RUNX1, SLC9A1, SOX15, TEAD1, TFAP2C, TFCP2L1, TFEB, TP63, TRERF1, ZFHX3, ZNF37A, ZNF444

Column: 12015_2011_9301_MOESM4_ESM.xls-TF_-_placenta_vs_hESC-Gene_Symbol
Caption: delineated a ≪TE signature≫ of 975 PS that are over-expressed in TE (Supplementary Table S**4**)  : Gene list 2: signatures. (XLS 2609 kb)
Genes (89): AFF1, AHR, ATF3, BHLHE40, CEBPA, CEBPB, CEBPD, CREB3L2, CREB5, CREBRF, CREM, DLX3, DLX4, DLX5, DLX6, ELF1, ELF3, ELL2, EPAS1, ERG, ESRRG, ETV5, FLI1, FOSL2, FOXF1, FOXO4, GATA2, GATA3, GCM1, HCLS1, HEYL, HLF, HOPX, HOXA10, HOXA13, HOXB7, IRF1, IRF6, JUNB, JUND, KLF2, KLF4, KLF5, MAFF, MAFK, MECOM, MEF2C, MEOX2, MLLT1, MSX2, MXD1, NFAT5, NFKBIA, NPAS2, NR2F1, NR3C1, NR3C2, NRK, PEG3, PPARD, PPARG, PPP1R13L, RCAN1, RXRB, SMAD6, SOX7, ST18, STAT5B, SYNE2, TBX2, TBX3, TBX5, TEAD3, TFAP2A, TFAP2C, TFEB, TFEC, TMF1, TP63, TRIM25, TRIM29, TSC22D2, TSC22D3, TSHZ1, ZBTB38, ZFP36L1, ZNF117, ZNF91, ZSCAN4

Column: 12015_2011_9301_MOESM4_ESM.xls-TF_-_placenta_vs_hESC-Ensembl
Caption: delineated a ≪TE signature≫ of 975 PS that are over-expressed in TE (Supplementary Table S**4**)  : Gene list 2: signatures. (XLS 2609 kb)
Genes (79): AFF1, AHR, ATF3, BHLHE40, CEBPB, CEBPD, CREB5, CREBRF, CREM, DLX3, DLX4, DLX5, DLX6, ELF1, ELF3, ELL2, EPAS1, ERG, ESRRG, FLI1, FOSL2, FOXF1, FOXO4, GATA2, GATA3, GCM1, HCLS1, HEYL, HLF, HOPX, HOXA13, IRF6, JUNB, JUND, KLF2, KLF4, KLF5, MAFF, MAFK, MECOM, MEF2C, MEOX2, MLLT1, MSX2, MXD1, NFAT5, NFKBIA, NPAS2, NR2F1, NR3C1, NR3C2, NRK, PEG3, PPARD, PPARG, PPP1R13L, RCAN1, SMAD6, SOX7, ST18, STAT5B, SYNE2, TBX2, TBX3, TBX5, TEAD3, TFAP2A, TFAP2C, TFEB, TFEC, TP63, TRIM25, TRIM29, TSC22D2, TSC22D3, TSHZ1, ZBTB38, ZNF91, ZSCAN4

Column: 12015_2011_9301_MOESM4_ESM.xls-Placenta_signature-Gene_Symbol
Caption: delineated a ≪TE signature≫ of 975 PS that are over-expressed in TE (Supplementary Table S**4**)  : Gene list 2: signatures. (XLS 2609 kb)
Genes (1203): A2M, ABCA5, ABCA8, ABCB1, ABCG1, ABCG2, ABI3BP, ABLIM3, ACER3, ACP3, ACSL5, ACSS1, ACTA2, ACVRL1, ADAM12, ADAM15, ADAMTS1, ADAMTS18, ADAMTS5, ADAMTS6, ADAMTSL3, ADAMTSL4, ADCY4, ADCY7, ADGRD1, ADGRF4, ADGRF5, ADGRG1, ADGRG6, ADHFE1, ADIRF, ADM, ADORA1, ADORA3, ADPRH, ADRB1, AFAP1L1, AFF1, AGTR1, AHNAK, AHR, AHSP, AICDA, AIF1, AKAP19, AKTIP, ALDH3B2, ALOX5, ALOX5AP, ALPG, ALPP, AMFR, AMOTL1, ANGPT2, ANGPTL1, ANGPTL4, ANK3, ANKFN1, ANKRD12, ANKRD13A, ANKRD33, ANO1, ANO2, ANXA1, ANXA4, ANXA6, AOC3, APBB1IP, APLN, APOD, APOL1, APOL3, APOLD1, AQP1, AREG, ARHGAP17, ARHGAP26, ARHGAP30, ARHGAP31, ARHGDIB, ARHGEF17, ARID5B, ARL6IP5, ARRB1, ARSD, ASAH1, ATF3, ATG9B, ATP10D, ATP2C2, ATP6V1B1, ATP6V1C2, ATP8B4, ATXN7, B2M, B3GNT3, B3GNT5, B4GALT1, BBIP1, BBOX1, BCAR3, BCL2, BCL2A1, BEAN1, BGN, BHLHE40, BLNK, BMP1, BMP5, BPGM, BTG2, BTN3A3, BTNL9, C11orf52, C1QA, C1QB, C1QC, C1QTNF1, C1QTNF6, C1QTNF7, C1orf115, C2, C21orf91, C2orf72, C3AR1, C5AR1, C7, CA1, CA10, CALCOCO1, CALHM2, CAMK2G, CANT1, CAPN6, CARD16, CASP1, CASP4, CASP8, CAST, CAT, CAV1, CAV2, CAVIN1, CAVIN2, CBX4, CCDC102B, CCDC32, CCDC68, CCDC69, CCK, CCL5, CCNDBP1, CCR1, CCSAP, CD14, CD163, CD164, CD200, CD209, CD274, CD28, CD300LG, CD302, CD34, CD36, CD46, CD53, CD55, CD59, CD74, CD86, CD93, CD99L2, CDC42EP1, CDH19, CDH5, CDK19, CDKN1C, CDO1, CEACAM1, CEBPA, CEBPB, CEBPD, CEMIP2, CERCAM, CFD, CFI, CFLAR, CGA, CHPF, CILK1, CISH, CLDN1, CLDN4, CLDN8, CLEC14A, CLEC1A, CLEC2B, CLEC3B, CLEC4M, CLEC7A, CLIC2, CLIC3, CLIC5, CLIP1, CLIP4, CLK4, CLMN, CLPTM1, CLTB, CNOT6L, COBLL1, COL14A1, COL15A1, COL4A1, COL4A2, COLEC12, COMT, CORO6, COX4I2, COX7A1, COX7B2, COXFA4L2, COXFA4L3, CPEB4, CPED1, CPM, CPNE8, CPPED1, CPQ, CR1, CRACDL, CREB3L2, CREB5, CREBRF, CREM, CRH, CRIM1, CRIP1, CRIP2, CRISPLD2, CRTC3, CRYAB, CRYBG2, CSF1R, CSF2RA, CSF2RB, CSF3R, CSGALNACT1, CSH1, CSH2, CSHL1, CSRP1, CST3, CSTA, CTBS, CTDSP1, CTSO, CTSS, CX3CR1, CXCL14, CXCR2, CYB5R1, CYBB, CYP11A1, CYP19A1, CYP2J2, CYRIA, CYTH3, CYTL1, DAB2, DACT2, DAPK1, DAPP1, DAZAP2, DCN, DDA1, DDX17, DDX60L, DENND2D, DEPDC1B, DEPP1, DERL3, DHRS2, DHRS9, DIPK2B, DISC1, DLG5, DLK1, DLX3, DLX4, DLX5, DLX6, DNAJB9, DNAJC3, DNASE1L3, DOCK8, DOCK9, DPEP2, DPP4, DPT, DPYD, DRC8, DSC3, DUSP1, DUSP4, DUSP9, DYNLT5, DYSF, EBF1, EBI3, ECM1, ECSCR, EDEM1, EDEM3, EDN1, EFCAB14, EFEMP1, EFHD1, EFHD2, EFNA1, EFNB1, EGFL6, EGFL7, EGFR, EHBP1L1, EHD1, ELF1, ELF3, ELL, ELL2, ELMO1, ELMO3, ELOVL2, EMP1, EMP2, ENG, ENPEP, ENPP2, ENTPD1, EPAS1, EPHA3, EPS8L1, EPS8L2, ERAP1, ERAP2, ERG, ERVFRD-1, ERVH48-1, ERVW-1, ESAM, ESRRG, ETV5, EVA1A, EVA1B, EVI2A, EVI2B, EVI5, EXOC6, EXPH5, EZR, F13A1, F5, FABP4, FAM107A, FAM13A, FAM13C, FAM162B, FAM171B, FAM241A, FAM3B, FAM43A, FAM89A, FBLN1, FBLN7, FBN1, FBN2, FBRS, FBXO32, FBXO9, FCER1G, FCGR2A, FCGR2B, FCGR2C, FCGR3B, FCN1, FCN3, FDX1, FGL2, FHDC1, FHL1, FILIP1, FILIP1L, FKBP2, FLI1, FLT1, FLT4, FLVCR2, FMNL1, FMOD, FNDC3A, FNDC3B, FOLR1, FOLR2, FOSL2, FOXF1, FOXO4, FPR1, FRMD3, FRZB, FSTL3, FUCA1, FURIN, FXYD3, FYB1, FZD1, GAA, GABRA4, GABRB1, GABRE, GADD45B, GADD45G, GALNT15, GATA2, GATA3, GBP1, GBP2, GBP3, GCM1, GCOM1, GDA, GDF15, GDPD1, GDPD3, GDPD5, GGTA1, GH1, GH2, GHR, GIMAP1, GIMAP2, GIMAP4, GIMAP5, GIMAP6, GIMAP7, GIMAP8, GJA4, GJA5, GLDN, GLRX, GM2A, GMFG, GNA11, GNE, GNG11, GNGT1, GNS, GOLGA4, GPATCH4, GPC3, GPNMB, GPR146, GPR155, GPR157, GPR183, GPR34, GPR87, GPX3, GRAMD2A, GRAMD2B, GREM2, GRHL1, GRK5, GRN, GSTA3, GSTA4, GTSF1, GUCA2A, GUCY1A1, GUCY1B1, H1-2, H2AC6, H2AJ, H2BC12, H2BC12L, H2BC21, H2BC5, HACD1, HBB, HBD, HBM, HCLS1, HES1, HES2, HEXIM1, HEYL, HGF, HGSNAT, HIF3A, HIGD1B, HIPK3, HLA-B, HLA-DMB, HLA-DPA1, HLA-DQA1, HLA-DRA, HLA-E, HLF, HMOX1, HNMT, HOPX, HOXA10, HOXA13, HOXB7, HP1BP3, HPCAL1, HPGD, HPSE, HSD11B1, HSD11B2, HSD17B1, HSD17B2, HSD3B1, HSPA12B, HSPA6, HSPB1, HSPB8, HTRA1, HTRA4, ICAM2, IDO2, IDS, IER5, IFI27, IFI30, IFI44, IFI44L, IFI6, IFIH1, IFIT2, IFIT3, IFNAR1, IFNGR1, IGF1, IGFBP3, IGFBP5, IGIP, IGSF5, IGSF6, IL10RA, IL10RB, IL18R1, IL1R1, IL1R2, IL1RAP, IL33, IL33R, IL36RN, IL6ST, INHA, INHBA, INMT, INSL4, IP6K3, IRAK3, IRF1, IRF2BP2, IRF6, IRS2, ISM1, ISM2, ITFG1, ITGA5, ITGAM, ITGB2, ITGB3, ITGB4, ITIH5, ITPR1, ITPRID2, ITPRIP, ITPRIPL2, JAG1, JAK2, JAM2, JAM3, JCAD, JUNB, JUND, KANK3, KANK4, KAT2B, KAT5, KCNJ15, KCNJ2, KCNK3, KCNN4, KCTD12, KCTD4, KIAA0040, KISS1, KL, KLF2, KLF4, KLF5, KLF6, KLHDC1, KLHL6, KMO, KMT2C, KRT1, KRT23, KRT7, KRT80, KYNU, LAD1, LAIR1, LAIR2, LAMA2, LAMA3, LAMP1, LAPTM5, LCP1, LCP2, LGALS13, LGALS14, LGALS8, LGR5, LHB, LHFPL6, LIFR, LILRB1, LIMCH1, LIMK2, LIMS3, LIPG, LMNA, LMO2, LMOD1, LNPEP, LONP2, LPL, LRATD1, LRP2, LRRC1, LRRC32, LRRC36, LST1, LTBP3, LTBR, LUM, LURAP1L, LVRN, LY6G6C, LY96, LYPD3, LYPD5, LYVE1, LYZ, MAEL, MAFF, MAFK, MAGEA10, MAGEA11, MAGEA8, MAL, MAN1A2, MAN1C1, MAN2A2, MAOA, MAP3K8, MAPRE3, MARCHF1, MAST4, MATN2, MBD2, MBD6, MBNL2, MBNL3, MC1R, MCAM, MCTP2, MECOM, MED12, MEF2C, MEOX2, MET, METTL21C, MFAP5, MFNG, MFSD2A, MFSD6, MGAT4A, MGLL, MGP, MGST3, MICU3, MLLT1, MMP11, MMP19, MMP28, MMRN1, MMRN2, MNDA, MORC4, MORN3, MPEG1, MR1, MS4A4A, MS4A6A, MS4A7, MSR1, MSRB3, MSX2, MTMR10, MTMR11, MTUS1, MUC15, MUC20, MXD1, MYCT1, MYH11, MYLIP, MYLK, MYO7A, MYOF, N4BP2L2, NAA11, NBEAL1, NCF2, NCF4, NCOA2, NCOA3, NDFIP2, NDNF, NDRG1, NECTIN3, NECTIN4, NEDD9, NEK7, NFAT5, NFKBIA, NIBAN2, NID1, NIN, NIPAL1, NNMT, NOL3, NOS3, NOSTRIN, NOTUM, NPAS2, NPFFR2, NPL, NPR1, NR2F1, NR3C1, NR3C2, NRK, NRN1, NRP1, NSG1, NT5E, NUCB2, NUPR1, OAS1, OAS2, ODAPH, OGDH, OLAH, OLFML2B, OLR1, OPN3, OPRK1, ORMDL3, OSCP1, OSMR, P2RX4, P2RY14, P2RY2, P2RY6, P4HB, PAG1, PAGE4, PALMD, PAPPA, PAPPA2, PAQR7, PAXX, PCDH1, PCDH12, PCSK6, PDCD4, PDE4DIP, PDE8B, PDGFB, PDK4, PDLIM2, PDZD2, PDZRN4, PECAM1, PEG10, PEG3, PELO, PGCKA1, PGF, PHLDA2, PHLDB2, PHYHIPL, PICALM, PIGH, PIK3AP1, PIK3R1, PKIB, PKP3, PLA1A, PLA2G2A, PLA2G5, PLA2R1, PLAAT4, PLAC1, PLAC8, PLAGL1, PLAU, PLCE1, PLCL1, PLCL2, PLEC, PLEKHA6, PLEKHG6, PLPP3, PLSCR4, PLVAP, PLXNA2, PLXNB2, PLXNC1, PLXND1, PMP22, POF1B, POGLUT3, POSTN, PPARD, PPARG, PPBP, PPP1R12B, PPP1R13B, PPP1R13L, PPP1R14C, PPP1R15A, PPP1R3E, PRG2, PRKAG2, PRKCE, PRKCH, PRKCZ, PRLR, PROK1, PROM2, PRRG4, PSCA, PSD4, PSG1, PSG11, PSG2, PSG3, PSG4, PSG5, PSG6, PSG7, PSG9, PTGDS, PTGER2, PTGES, PTGR3, PTPN21, PTPN3, PTPRB, PTPRC, PTPRF, PTPRO, PURA, PWWP2B, PWWP3B, PXDC1, RAB11FIP5, RAB35, RAB4B, RAP1GAP, RAPGEF1, RAPGEF5, RASA1, RASAL2, RASGRP1, RASSF6, RBBP6, RBMS1, RBMS2, RBMS3, RCAN1, RCSD1, RDH10, RDH13, REEP5, RERG, RETREG1, RGCC, RHOB, RHOBTB1, RHOBTB3, RHOD, RICTOR, RIN3, RIPOR2, RNASE1, RNASE6, RNF103, RNF128, RNF145, RNF19B, RNF213, ROBO4, RPS6KA5, RRAD, RRBP1, RXRB, RYBP, S100A11, S100A12, S100A8, S100A9, S100P, S1PR1, SAMD5, SAMD9, SAMD9L, SAMSN1, SAT1, SBSPON, SCAPER, SCARB1, SCARF1, SCD5, SCIN, SCN7A, SCNN1B, SDC1, SECISBP2L, SECTM1, SEL1L, SELENOP, SEMA3B, SEMA3F, SEMA3G, SEMA7A, SERPINA1, SERPINB2, SERPINE1, SERPINF1, SGMS2, SGPP1, SH2D3C, SH2D5, SH3BP2, SH3GLB2, SH3TC2, SHANK3, SHE, SHROOM1, SIAH1, SIAH2, SIGLEC6, SIL1, SIN3B, SLA, SLAIN2, SLAMF1, SLC13A4, SLC16A3, SLC16A4, SLC19A3, SLC22A11, SLC22A5, SLC23A2, SLC25A34, SLC26A2, SLC26A7, SLC2A1, SLC2A11, SLC30A2, SLC31A2, SLC39A8, SLC40A1, SLC41A2, SLC43A2, SLC44A1, SLC46A3, SLC4A1, SLC52A1, SLC60A1, SLC6A2, SLC6A4, SLC7A2, SLC7A4, SLC8A1, SLCO2A1, SLCO2B1, SMAD6, SMARCA2, SMPDL3A, SNAP23, SOD3, SORBS2, SOS1, SOS2, SOX7, SP100, SP140L, SPARCL1, SPDYE1, SPESP1, SPIDR, SPINT1, SPIRE2, SPP1, SPTLC3, SPX, SQSTM1, SRGN, ST18, ST3GAL1, ST3GAL4, ST3GAL6, ST6GALNAC2, ST8SIA4, STAB1, STARD10, STARD13, STARD8, STAT5B, STEAP4, STING1, STK17A, STK3, STRA6, STS, STX11, STX4, STXBP2, SULT2B1, SVEP1, SYCP2, SYDE1, SYMPK, SYNE2, SYNJ1, SYNPO, SYNPO2, SYNPO2L, SYT12, SYT7, SZRD1, TACC1, TACC2, TAGAP, TAGLN2, TAL1, TANK, TAPBPL, TBC1D10A, TBC1D2B, TBC1D9, TBX2, TBX3, TBX5, TCAF2, TCF21, TCHH, TCIM, TEAD3, TENT5A, TFAP2A, TFAP2C, TFEB, TFEC, TFPI, TFPI2, TGFB1, TGFB3, TGFBR3, TGM2, THBD, THSD4, THSD7A, TICAM1, TIE1, TIMP2, TIMP3, TINAGL1, TINCR, TLE5, TLN1, TLR1, TLR3, TLR4, TLR5, TLR7, TLR8, TM4SF1, TM4SF18, TMBIM1, TMCO4, TMED4, TMEM100, TMEM106A, TMEM106B, TMEM106C, TMEM135, TMEM139, TMEM140, TMEM176B, TMEM204, TMEM40, TMEM43, TMEM52B, TMEM54, TMEM59, TMEM74B, TMEM9B, TMF1, TNFAIP1, TNFRSF14, TNFRSF1B, TNFSF10, TNFSF13B, TNKS2, TNNT3, TNS1, TNS2, TNS4, TP63, TPP1, TPPP3, TPRG1, TPTE, TRADD, TRAK1, TRAM2, TRAPPC3L, TREML2, TRIM25, TRIM29, TRIM40, TRMT9B, TRPV6, TSC22D2, TSC22D3, TSHZ1, TTLL3, TUBB1, TUSC3, TWIST1, TXK, TXNIP, TYROBP, UBA7, UBALD2, UBE2A, UBE2B, USP27X, VAMP2, VAMP5, VAMP8, VASH1, VAV3, VGLL1, VGLL3, VSIG4, VSIR, VTN, VWF, WAS, WFDC1, WNT2, XAF1, XAGE3, XCL1, XDH, YPEL3, ZBTB16, ZBTB38, ZFAT, ZFP2, ZFP36, ZFP36L1, ZNF117, ZNF366, ZNF439, ZNF554, ZNF703, ZNF750, ZNF91, ZSCAN4, ZSWIM8

Column: 12015_2011_9301_MOESM4_ESM.xls-Placenta_signature-Ensembl
Caption: delineated a ≪TE signature≫ of 975 PS that are over-expressed in TE (Supplementary Table S**4**)  : Gene list 2: signatures. (XLS 2609 kb)
Genes (1084): ABCA5, ABCA8, ABCB1, ABCG1, ABCG2, ABI3BP, ABLIM3, ACER3, ACP3, ACSL5, ACSS1, ACTA2, ACTR3C, ACVRL1, ADAM12, ADAM15, ADAMTS1, ADAMTS18, ADAMTS5, ADAMTS6, ADAMTSL3, ADAMTSL4, ADCY4, ADCY7, ADGRE5, ADGRF4, ADGRF5, ADGRG1, ADGRG6, ADHFE1, ADIRF, ADM, ADORA1, ADPRH, ADRB1, AFAP1L1, AFF1, AGTR1, AHNAK, AHR, AHSP, AICDA, AKAP19, AKTIP, ALDH3B2, ALOX5, ALOX5AP, ALPG, ALPP, AMFR, AMOTL1, ANGPT2, ANGPTL1, ANGPTL4, ANK3, ANKFN1, ANKRD12, ANKRD13A, ANKRD33, ANO1, ANO2, ANXA1, ANXA4, ANXA6, AOC1, AOC3, APBB1IP, APLN, APOD, APOL3, APOLD1, ARHGAP17, ARHGAP26, ARHGAP30, ARHGAP31, ARHGDIB, ARHGEF17, ARHGEF37, ARID5B, ARL6IP5, ARRB1, ARSD, ASAH1, ATF3, ATG9B, ATP10D, ATP2C2, ATP6V1C2, ATP8B4, ATXN7, B2M, B3GNT3, B3GNT5, B4GALT1, BBOX1, BCAR3, BCL2, BCL2A1, BGN, BHLHE40, BLNK, BMP1, BMP5, BPGM, BTG2, BTN3A3, BTNL9, C11orf52, C1QA, C1QB, C1QC, C1QTNF1, C1QTNF6, C1QTNF7, C1orf115, C21orf91, C3AR1, C5AR1, C7, CA1, CA10, CALCOCO1, CALHM2, CAMK2G, CANT1, CAPN6, CARD16, CASP1, CASP4, CASP8, CAST, CAT, CAV1, CAV2, CAVIN1, CAVIN2, CBX4, CCDC102B, CCDC68, CCDC69, CCK, CCNDBP1, CCR1, CCSAP, CD14, CD163, CD164, CD200, CD209, CD274, CD28, CD300LG, CD34, CD36, CD46, CD53, CD55, CD59, CD74, CD86, CD93, CD99L2, CDC42EP1, CDH19, CDH5, CDK19, CDKN1C, CDO1, CEACAM1, CEBPB, CEBPD, CEMIP2, CERCAM, CFD, CFI, CFLAR, CGA, CHMP3, CHPF, CILK1, CISH, CLDN1, CLDN4, CLDN8, CLEC14A, CLEC1A, CLEC2B, CLEC3B, CLEC4M, CLEC7A, CLIC2, CLIC3, CLIC5, CLIP1, CLIP4, CLMN, CLPTM1, CLTB, CNOT6L, COBLL1, COL14A1, COL15A1, COL4A1, COL4A2, COLEC12, COMT, CORO6, COX4I2, COX7A1, COX7B2, COXFA4L2, COXFA4L3, CPEB4, CPED1, CPM, CPNE8, CPPED1, CPQ, CR1, CRACDL, CREB5, CREBRF, CREM, CRH, CRIM1, CRIP2, CRISPLD2, CRYAB, CRYBG1, CRYBG2, CSF1R, CSF2RA, CSF2RB, CSF3R, CSGALNACT1, CSH1, CSH2, CSHL1, CSRP1, CST3, CSTA, CTBS, CTDSP1, CTSS, CX3CR1, CXCL14, CXCR2, CYB5R1, CYBB, CYP11A1, CYP19A1, CYP2J2, CYRIA, CYTH3, CYTL1, DAB2, DACT2, DAPK1, DAPP1, DAZAP2, DCN, DDA1, DDX17, DDX60L, DENND2D, DEPP1, DERL3, DES, DHRS2, DHRS9, DIPK2B, DISC1, DLK1, DLX3, DLX4, DLX5, DLX6, DNAJB9, DNAJC3, DNASE1L3, DOCK8, DOCK9, DPEP2, DPP4, DPT, DPYD, DRC8, DSC3, DUSP1, DUSP4, DUSP9, DYSF, EBF1, EBI3, ECM1, EDEM1, EDEM3, EFCAB14, EFEMP1, EFHD1, EFHD2, EFNA1, EGFL6, EGFL7, EGFR, EHBP1L1, EHD1, ELF1, ELF3, ELL, ELL2, ELMO1, ELMO3, ELOVL2, EMP1, EMP2, ENDOU, ENG, ENPEP, ENPP2, ENTPD1, EPAS1, EPHA3, EPS8L1, EPS8L2, ERAP1, ERG, ESAM, ESRRG, EVA1A, EVA1B, EVI2A, EVI2B, EVI5, EXOC6, EXPH5, EZR, F5, FABP4, FAM107A, FAM13A, FAM13C, FAM162B, FAM171B, FAM241A, FAM3B, FAM43A, FAM89A, FBLN1, FBLN7, FBN1, FBN2, FBRS, FBXO32, FCER1G, FCGR1A, FCGR2A, FCGR2B, FCN1, FCN3, FDX1, FGL2, FHDC1, FHL1, FILIP1L, FLI1, FLT4, FLVCR2, FMNL1, FMOD, FNDC3A, FNDC3B, FOLR1, FOLR2, FOSL2, FOXF1, FOXO4, FPR1, FRMD3, FRZB, FSTL3, FUCA1, FURIN, FXYD3, FYB1, FZD1, GAA, GABRA4, GABRB1, GABRE, GADD45B, GALNT15, GATA2, GATA3, GBP1, GBP2, GBP3, GCM1, GCOM1, GDA, GDF15, GDPD1, GDPD3, GDPD5, GGTA1, GH2, GHR, GIMAP1, GIMAP2, GIMAP4, GIMAP5, GIMAP6, GIMAP7, GIMAP8, GJA4, GLDN, GLRX, GM2A, GMFG, GNA11, GNE, GNG11, GNGT1, GNS, GPC3, GPNMB, GPR146, GPR155, GPR183, GPR34, GPR87, GRAMD2A, GRAMD2B, GREM2, GRHL1, GRK5, GRN, GSTA3, GSTA4, GTSF1, GUCA2A, GUCY1A1, GUCY1B1, H1-2, H2AC6, H2BC12, H2BC21, H2BC4, H2BC5, HBA2, HBM, HCLS1, HES1, HES2, HEXIM1, HEYL, HGF, HIF3A, HIGD1B, HIPK3, HLA-C, HLA-DQA1, HLF, HMOX1, HNMT, HOPX, HOXA13, HP1BP3, HPCAL1, HPGD, HPGDS, HPSE, HS2ST1, HSD11B1, HSD11B2, HSD17B1, HSD17B2, HSD3B1, HSPA12B, HSPA6, HSPB1, HSPB8, HTRA1, ICAM2, IDS, IER5, IFI27, IFI44, IFI44L, IFI6, IFIH1, IFIT2, IFNAR1, IFNGR1, IGF1, IGF2, IGFBP3, IGFBP5, IGIP, IGSF5, IGSF6, IL10RA, IL18R1, IL1R1, IL1R2, IL1RAP, IL33, IL33R, IL36RN, IL6ST, INHA, INHBA, INSL4, IP6K3, IRF2BP2, IRF6, IRS2, ISM1, ISM2, ITFG1, ITGA5, ITGAM, ITGB2, ITGB4, ITIH5, ITPR1, ITPRID2, ITPRIP, ITPRIPL2, JAM2, JAM3, JCAD, JUNB, JUND, KANK3, KANK4, KAT2B, KAT5, KAZN, KCNJ15, KCNJ2, KCNK3, KCNN4, KCTD12, KCTD4, KISS1, KL, KLF2, KLF4, KLF5, KLF6, KLHDC1, KLHL6, KMO, KMT2C, KRT1, KRT23, KRT7, KRT80, KRT86, KYNU, LAD1, LAIR1, LAIR2, LAMA2, LAMA3, LAMP1, LAPTM5, LCP1, LCP2, LGALS13, LGALS14, LGALS8, LGR5, LHB, LHFPL6, LIFR, LIMCH1, LIMK2, LIPG, LMNA, LMO2, LMOD1, LNPEP, LOC124903372, LPL, LRATD1, LRP2, LRRC32, LRRC36, LTBP3, LTBR, LUM, LURAP1L, LVRN, LY75, LY96, LYPD3, LYPD5, LYVE1, LYZ, MAEL, MAFF, MAFK, MAGEA10, MAGEA11, MAGEA8, MAL, MAN1A2, MAN1C1, MAN2A2, MAOA, MAPRE3, MARCHF1, MAST4, MBD2, MBD6, MBNL2, MBNL3, MCAM, MCTP2, MECOM, MED12, MEF2C, MEOX2, MET, METTL21C, MFAP5, MFNG, MFSD2A, MFSD6, MGAT4A, MGLL, MGP, MGST3, MICU3, MINDY4, MISP3, MLLT1, MMP11, MMP19, MMRN1, MMRN2, MNDA, MORC4, MORN3, MR1, MS4A4A, MS4A6A, MS4A7, MSR1, MSRB3, MSX2, MTMR11, MTUS1, MUC15, MUC20, MXD1, MYCT1, MYH11, MYLIP, MYLK, MYO7A, MYOF, NAA11, NCF2, NCF4, NCOA3, NDFIP2, NDNF, NDRG1, NECTIN4, NEDD9, NEK7, NFAT5, NFKBIA, NIBAN2, NID1, NIN, NIPAL1, NNMT, NOL3, NOS3, NOSTRIN, NOTUM, NPAS2, NPFFR2, NPL, NPR1, NR2F1, NR3C1, NR3C2, NRK, NRN1, NRP1, NSG1, NT5E, NUCB2, NUPR1, OAS1, ODAPH, OGDH, OLAH, OLFML2B, OLR1, OPN3, OPRK1, ORMDL3, OSCP1, OSMR, P2RX4, P2RY14, P2RY2, P2RY6, P4HB, PAG1, PAGE4, PALMD, PAPPA, PAPPA2, PAQR7, PAXX, PCDH1, PCDH12, PCSK6, PDCD4, PDE4DIP, PDE8B, PDGFB, PDK4, PDLIM2, PDZD2, PDZRN4, PEG3, PGCKA1, PGF, PHLDA2, PHLDB2, PHYHIPL, PICALM, PIGH, PIK3AP1, PIK3R1, PKIB, PKP3, PLA1A, PLA2G2A, PLA2G5, PLA2R1, PLAAT4, PLAC1, PLAC8, PLAGL1, PLAU, PLCL1, PLCL2, PLEC, PLEKHA6, PLEKHG6, PLPP3, PLVAP, PLXNA2, PLXNB2, PLXND1, PMP22, POF1B, POGLUT3, PPARD, PPARG, PPBP, PPP1R12B, PPP1R13B, PPP1R13L, PPP1R14C, PPP1R15A, PRG2, PRKAG2, PRKCE, PRKCH, PRKCZ, PRLR, PROK1, PROM2, PRRG4, PSD4, PSG3, PSG5, PSG6, PSG7, PSG9, PTGDS, PTGER2, PTGES, PTGR3, PTPN21, PTPN3, PTPRB, PTPRC, PTPRF, PURA, PWWP2B, PWWP3B, PXDC1, RAB11FIP5, RAB35, RAB4B, RAP1GAP, RAPGEF1, RAPGEF5, RASA1, RASAL2, RASGRP1, RASSF6, RBMS1, RBMS3, RCAN1, RCSD1, RDH10, RDH13, REEP5, RERG, RETREG1, RGCC, RHOB, RHOBTB1, RHOBTB3, RHOD, RICTOR, RIN3, RIPOR2, RNASE1, RNASE6, RNF128, RNF19B, ROBO4, RPS6KA5, RRAD, RRBP1, RYBP, S100A11, S100A12, S100A8, S100A9, S100P, SAMD5, SAMD9, SAMD9L, SAMSN1, SAT1, SBDS, SBSPON, SCAPER, SCARB1, SCARF1, SCIN, SCN7A, SCNN1B, SDC1, SECISBP2L, SECTM1, SEL1L, SEMA3B, SEMA3F, SEMA3G, SERPINA1, SERPINB2, SERPINE1, SERPINF1, SGMS2, SGPP1, SH2D3C, SH2D5, SH3GLB2, SH3TC2, SHE, SHROOM1, SIAH2, SIGLEC6, SIL1, SIN3B, SLAMF1, SLC13A4, SLC16A3, SLC16A4, SLC19A3, SLC22A11, SLC22A5, SLC23A2, SLC25A34, SLC26A2, SLC26A7, SLC2A1, SLC2A11, SLC30A2, SLC31A2, SLC39A8, SLC40A1, SLC43A2, SLC44A1, SLC46A3, SLC52A1, SLC6A2, SLC6A4, SLC7A2, SLC7A4, SLC8A1, SLCO2A1, SLCO2B1, SLCO4A1, SMAD6, SMARCA2, SMIM5, SMPDL3A, SNAP23, SOD3, SORBS2, SOS2, SOX7, SP100, SP140L, SPARCL1, SPDYE1, SPINT1, SPIRE2, SPP1, SPTLC3, SPX, SQSTM1, SRGN, ST18, ST3GAL1, ST3GAL4, ST3GAL6, ST6GALNAC2, ST8SIA4, STAB1, STARD10, STARD13, STARD8, STAT5B, STEAP4, STING1, STK17A, STK3, STRA6, STS, STXBP2, SULT2B1, SVEP1, SYCP2, SYDE1, SYMPK, SYNE2, SYNJ1, SYNPO, SYNPO2L, SYT12, SYT7, SZRD1, TACC1, TACC2, TAGAP, TAGLN2, TAL1, TANK, TAPBPL, TBC1D10A, TBC1D2B, TBX2, TBX3, TBX5, TCF21, TCHH, TCIM, TEAD3, TENT5A, TFAP2A, TFAP2C, TFEB, TFEC, TFPI, TFPI2, TGFB1, TGFBR3, TGM2, THBD, THSD4, THSD7A, TICAM1, TIE1, TIMP2, TIMP3, TINAGL1, TLE5, TLN1, TLR1, TLR3, TLR4, TLR5, TLR7, TLR8, TM4SF1, TMBIM1, TMCO4, TMED4, TMEM100, TMEM106B, TMEM106C, TMEM139, TMEM176B, TMEM204, TMEM40, TMEM43, TMEM52B, TMEM54, TMEM59, TMEM74B, TMEM9B, TMIGD3, TNFAIP1, TNFRSF14, TNFRSF1B, TNFSF10, TNFSF13B, TNKS2, TNNT3, TNS1, TNS2, TNS4, TP63, TPP1, TPPP3, TPRG1, TRADD, TRAK1, TRAM2, TRAPPC3L, TREML2, TRIM25, TRIM29, TRIM6, TRPV6, TSC22D2, TSC22D3, TSHZ1, TUBB1, TUSC3, TWIST1, TXK, TYROBP, UBA7, UBALD2, UBE2A, UBE2B, VAMP2, VAMP5, VAMP8, VAV3, VGLL1, VGLL3, VSIG4, VSIR, VTN, VWA1, VWF, WAS, WFDC1, WNT2, XAF1, XAGE3, XDH, YPEL3, ZBTB16, ZBTB38, ZFAT, ZFP2, ZFP36, ZNF366, ZNF439, ZNF554, ZNF750, ZNF91, ZSCAN4, ZSWIM8

Column: 12015_2011_9301_MOESM2_ESM.xls-hESC_body-Gene_Symbol
Caption: gene signature. Indeed, many genes that regulate cell division and cell proliferation, such as CDK1/CDC**2**  Gene list 1: cell cycle analysis. (XLS 2159 kb)
Genes (466): AASS, ABRACL, ACVR2B, ADAMTS19, ADD2, AFP, AGPAT5, ALS2, AMMECR1, ANOS1, ANP32E, AP1M2, AP1S2, ARID3B, ARMCX2, ASNS, ATCAY, ATPAF1, ATXN7L1, BAIAP2L1, BCAT1, BEND3, BEND4, BEX1, BICD1, BIRC5, BMPR1A, BRCA1, BTBD3, BUB1, BUB1B, C18orf54, C3orf52, C4orf46, CA14, CACHD1, CAND1, CASP3, CCDC138, CCDC169, CCNB2, CD24, CD2AP, CDC123, CDC25A, CDC25C, CDC6, CDCA2, CDCA5, CDCA7, CDCA7L, CENPF, CENPH, CENPK, CENPN, CENPO, CENPU, CENPV, CFAP95, CHEK2, CHM, CHML, CHN1, CHST6, CKS2, CLDN6, CNMD, CNTNAP2, COA7, COCH, COL26A1, COL9A3, CPSF3, CR1L, CRABP1, CSE1L, CST1, CTBP2, CTDSPL2, CTPS2, CTSV, CXADR, CYP26A1, DBF4, DCAF13, DCLK1, DCPH1, DCX, DENR, DEPDC1, DIAPH3, DLGAP5, DNAJC9, DNMT3A, DNMT3B, DPH5, DPP10, DPPA2, DPPA4, DPY19L3, DPYSL3, DRAXIN, DSCC1, DSG2, E2F5, E2F7, ECT2, EDNRB, EIF2S2, ELOVL6, EPCAM, ERCC6L, ERVH48-1, ESRP1, ETV1, ETV4, F2RL1, FAM169A, FANCB, FANCD2, FAXC, FBXO11, FBXO22, FBXO5, FEN1, FGF13, FGF2, FGFBP3, FGFR2, FIGN, FKBP1B, FLVCR1, FNBP1L, FOXA3, FOXD3, FOXG1, FOXH1, FOXM1, FRAS1, FRAT2, FREM2, FRMD5, FSCN1, FSD1, FST, FZD5, FZD7, G2E3, GABRA5, GABRB3, GAL, GALNT12, GALNT13, GAP43, GART, GCNT2, GDF3, GINS1, GINS2, GJC1, GLB1L3, GLDC, GMPS, GPC4, GPR19, GPRASP2, GPRC5B, GSPT2, GUCA1A, GYG2, H4C11, H4C3, HAPLN1, HAS2, HAUS1, HAUS6, HDAC2, HELLS, HESX1, HHLA1, HMGA1, HMGA2, HMGB3, HMGCR, HMGN5, HMMR, HNRNPA3, HNRNPD, HS6ST2, IGDCC3, IGF2BP1, IGF2BP3, IGFBPL1, INTS13, IPO11, IPO5, IRX2, ISG20L2, JADE1, JADE3, JARID2, JPH3, KCND2, KCNG3, KCNK12, KCNQ2, KDM5B, KIAA1958, KIF11, KIF15, KIF18B, KIF1A, KIF20A, KIF23, KIF2C, KIF5C, KLHL23, KNOP1, KPNA2, L1TD1, LAMA1, LAPTM4B, LARS1, LEFTY1, LEFTY2, LGI1, LGR4, LIN28A, LIN28B, LINGO1, LMNB2, LPAR4, LRAT, LRRN1, LSM5, MACIR, MAD2L2, MAGEE1, MAGEL2, MAP7, MARVELD3, MASTL, MBTD1, MCM10, MCM4, MCM5, MCM6, MCM7, MED28, MEGF10, MELK, METTL16, MRPL50, MRS2, MSH2, MSH6, MTARC1, MTF2, MTHFD1L, MYBL2, MYCN, MYEF2, MYO10, N4BP2, NAA15, NALF1, NANOG, NAP1L2, NAP1L3, NCAPG, NDC1, NDC80, NEDD4L, NEFL, NEFM, NFYB, NLGN4X, NLN, NMU, NODAL, NOL11, NR6A1, NTS, NUDT1, NUF2, NUP155, NUP205, NUP62CL, NUP93, NVL, OIP5, ORC1, ORC3, PAICS, PANK1, PARD6B, PARPBP, PCDH8, PCDHB2, PCDHB3, PCDHB5, PCLAF, PDK3, PFAS, PHC1, PHF21B, PHGDH, PIMREG, PIN4, PKIB, PLK4, PMAIP1, PNMA8A, PNN, PNO1, PODXL, POLA2, POLE2, POLR3G, POU5F1B, PPAT, PPIH, PPM1H, PPP2R2B, PRDM14, PRICKLE1, PRIM1, PRKX, PRMT7, PROM1, PSAT1, PSIP1, PSPH, PTPRZ1, QSER1, RAB39B, RAD51, RAD51AP1, RAD54L, RARS1, RASGEF1A, RBPMS2, RCN2, RFC3, RFC4, RMI2, RNASEH2A, RNFT2, ROBO1, ROR1, RPP40, RPRD1A, RRAS2, RUVBL1, SALL1, SALL2, SALL3, SALL4, SBK1, SCG3, SEMA6A, SEPHS1, SERBP1, SET, SHISA2, SINHCAF, SIRT1, SKA3, SLC10A4, SLC16A1, SLC1A6, SLC25A13, SLC25A21, SLC2A3, SLC39A10, SLC6A15, SLC7A3, SMC2, SMC6, SMPDL3B, SMS, SNRPA1, SNRPN, SOX11, SOX2, SOX3, SOX4, SP5, SP8, SPC25, SPIN4, SQLE, SRSF10, STMN1, SUV39H2, SYNCRIP, SYNGR3, TBC1D16, TBC1D31, TCF3, TDG, TEDC2, TERF1, TET1, TEX10, TFAP2C, TFDP2, TFPI, TLCD1, TMEFF1, TMEM121B, TMEM158, TMSB15A, TOP2A, TOX3, TRIAP1, TRIM24, TRMT10A, TRO, TSLIG3B, TSPAN6, TSR1, TTC9, TTK, TUBB2B, TXLNG, UGGT2, UGT8, UNC5A, UNC5D, UPF3B, USP44, USP45, USP46, UST, UTP15, UTP18, VASH2, VAT1L, VRK1, VWDE, WDHD1, WDR12, WEE1, WSCD1, ZC4H2, ZDHHC22, ZFP42, ZFR2, ZIC1, ZIC2, ZIC3, ZNF416, ZNF423, ZNF560, ZNF607, ZNF616, ZNF649, ZNF667, ZNF678, ZNF681, ZNF711, ZNF85, ZNF850, ZSCAN10, ZWILCH

Column: 12015_2011_9301_MOESM2_ESM.xls-hESC_body-Ensembl
Caption: gene signature. Indeed, many genes that regulate cell division and cell proliferation, such as CDK1/CDC**2**  Gene list 1: cell cycle analysis. (XLS 2159 kb)
Genes (409): AASS, ABRACL, ACVR2B, ADAMTS19, ADD2, AFP, AGPAT5, AMMECR1, ANOS1, ANP32E, AP1M2, AP1S2, ARID3B, ARMCX2, ASNS, ATPAF1, BAIAP2L1, BCAT1, BEND3, BEND4, BEX1, BIRC5, BMPR1A, BRCA1, BTBD3, BUB1, BUB1B, C18orf54, C3orf52, C4orf46, CA14, CACHD1, CAND1, CASP3, CCDC138, CCNB2, CDC123, CDC25A, CDC25C, CDC6, CDCA2, CDCA5, CDCA7, CDCA7L, CDK1, CENPF, CENPH, CENPK, CENPN, CENPO, CENPU, CENPV, CFAP95, CHEK2, CHM, CHML, CHN1, CHST6, CKS2, CLDN6, CNTNAP2, COA7, COCH, COL26A1, COL9A3, CPSF3, CSE1L, CST1, CTBP2, CTDSPL2, CTPS2, CTSV, CXADR, CYP26A1, DBF4, DCAF13, DCLK1, DCPH1, DCX, DENR, DEPDC1, DIAPH3, DLGAP5, DNMT3A, DNMT3B, DPH5, DPP10, DPPA2, DPPA4, DPYSL3, DRAXIN, DSCC1, E2F5, E2F7, ECT2, EDNRB, EIF2S2, ELOVL6, EPCAM, ERCC6L, ESRP1, ETV1, ETV4, F2RL1, FAM169A, FANCB, FANCD2, FAXC, FBXO22, FBXO5, FEN1, FGF13, FGF2, FGFBP3, FGFR2, FIGN, FKBP1B, FNBP1L, FOXA3, FOXD3, FOXH1, FOXM1, FRAS1, FRAT2, FREM2, FRMD5, FSCN1, FSD1, FST, FZD5, FZD7, G2E3, GABRA5, GABRB3, GAL, GALNT12, GALNT13, GAP43, GART, GCNT2, GDF3, GINS1, GINS2, GJC1, GLB1L3, GLDC, GMPS, GPC4, GPR19, GPRASP2, GPRC5B, GSPT2, GUCA1A, GYG2, H4C3, HAPLN1, HAUS1, HAUS6, HDAC2, HELLS, HESX1, HMGA2, HMGB3, HMGCR, HMGN5, HMMR, HNRNPA3, HNRNPD, HS6ST2, IGDCC3, IGF2BP1, IGF2BP3, INTS13, IPO11, IPO5, ISG20L2, JADE3, JARID2, JPH3, JPT2, KAT14, KCND2, KCNG3, KCNK12, KCNQ2, KDM5B, KIF11, KIF15, KIF1A, KIF20A, KIF23, KIF2C, KIF5C, KNOP1, LAMA1, LAPTM4B, LARS1, LEFTY2, LGI1, LGR4, LIN28A, LIN28B, LMNB2, LPAR4, LRAT, LRRN1, LSM5, MACIR, MAD2L2, MAGEE1, MAP3K21, MAP7, MASTL, MBTD1, MCM10, MCM4, MCM5, MCM6, MCM7, MEGF10, MELK, METTL16, MRPL50, MRS2, MSANTD3, MSH2, MSH6, MTARC1, MTHFD1L, MYBL2, MYCN, MYEF2, MYO10, N4BP2, NAA15, NAP1L2, NAP1L3, NCAPG, NDC80, NEDD4L, NEFM, NFYB, NLGN4X, NLN, NMU, NODAL, NOL11, NR6A1, NTS, NUDT1, NUF2, NUP155, NUP205, NUP62CL, NUP93, NVL, OIP5, ORC1, ORC3, PAICS, PALS2, PANK1, PARD6B, PARPBP, PCDH8, PCDHB2, PCDHB3, PCDHB5, PCLAF, PDK3, PFAS, PHF21B, PHGDH, PIMREG, PIN4, PKIB, PLK4, PMAIP1, PNMA8A, PNN, PNO1, PODXL, POLA2, POLE2, POLR3G, POU5F1B, PPAT, PPIH, PPM1H, PPP2R2B, PRKX, PRMT7, PSAT1, PSIP1, PSPH, PTPRZ1, QSER1, RAB39B, RAD51, RAD51AP1, RASGEF1A, RBPMS2, RFC3, RFC4, RMI2, RNASEH2A, RNFT2, ROBO1, ROR1, RPP40, RPRD1A, RRAS2, RUVBL1, SALL1, SALL2, SALL4, SBK1, SCG3, SEMA6A, SEPHS1, SERBP1, SET, SHISA2, SINHCAF, SIRT1, SKA3, SLC16A1, SLC25A13, SLC25A21, SLC2A3, SLC39A10, SLC6A15, SLC7A3, SMC2, SMC6, SMPDL3B, SMS, SNRPA1, SOX11, SOX2, SOX3, SOX4, SP5, SP8, SPC25, SPIN4, SQLE, STK26, STMN1, SUV39H2, SYNCRIP, SYNGR3, TCF3, TDG, TEDC2, TERF1, TET1, TEX10, TFAP2C, TFDP2, TFPI, TLCD1, TMEM121B, TMSB15A, TOP2A, TOX3, TRIAP1, TRIM24, TRMT10A, TRO, TSPAN6, TSR1, TTC9, TTK, TUBB2B, TXLNG, UNC5A, UPF3B, USP44, USP45, USP46, UST, UTP15, UTP18, VASH2, VAT1L, VRK1, VWDE, WDHD1, WDR12, WEE1, WSCD1, ZC4H2, ZFP42, ZIC1, ZIC2, ZIC3, ZNF286A, ZNF416, ZNF423, ZNF560, ZNF607, ZNF649, ZNF667, ZNF681, ZNF711, ZNF85, ZSCAN10, ZWILCH
